Paper: PMC5703972
Source: Rummagene, which extracts columns of genes from supplementary tables. Genes are given as human symbols even where the study used another organism, and not in the table's order.

Column: 41467_2017_1961_MOESM4_ESM.xlsx-Hsa_Esrp-dependent-Supplementary_File_1_ESRP-dependent_alternative_splicing_events_in_human
Caption: Supplementary Data 1
Genes (393): BCAS3 EPB41L2 CSNK1E SNRPE CAMK2B SPTAN1 RNF41 PCGF5 SNX14 CD44 SPEG PER3 APBA1 DOCK9 PIGB FN1 OSBPL3 ZDHHC16 TCIRG1 CWH43 ARHGEF10L NAV2 PMS2 PPFIBP1 TSPAN5 PON2 ARFIP1 ATRX CHD3 SUSD1 SAMD11 RASAL2 NUMB NCOA1 TBC1D23 FAR1 TMEM230 UPF3B MYOF EHMT2 DOK1 CREBZF SLC37A2 TM7SF3 TSC2 CTNND1 SAMD4B TRAPPC13 DOCK7 ENC1 LSR BAZ2B CACNA1H ADAM15 EPB41L1 UBN1 C6orf136 FAXC SF3B3 ISG20L2 C8orf58 TPM1 PVR TNC EDRF1 CLASP2 ESRP1 PTMA VCPKMT KTN1 POT1 PRKCA VIPR1 TPCN2 CLSTN1 ZMYND11 RNF24 TMEM50B PPP1R12A PRR3 OGDH MEIS1 PHYKPL STAT2 NF2 EP400 ZNF584 CARD19 RNF213 RPS24 STYXL1 EXOC7 CTBP2 RILP PNPO ITGA6 ARHGEF11 CSTPP1 JAG2 SCAMP5 EPN3 BCOR PAM TSPAN4 CRB3 PCYT2 PLEKHG3 MARK2 MICAL3 NSD2 MAP7 CCL20 COL16A1 SCRIB PLOD2 TTC12 TMUB2 RGS12 MADD YAP1 RHBDD1 GSE1 SLMAP NCF2 MBNL1 PIP5K1A PLEKHA6 INF2 JUP FRYL U2AF1L4 TUFT1 NFIX SPTB MAPK14 ZNF827 VPS29 MPDU1 STX2 EPB41 MYCBP2 FNBP1 ZXDC ZNF10 TEDC2 AFDN MTSS2 ENAH OGG1 PTK2 RETSAT CELF1 HAGH TLN1 TEAD1 SEC16A TMEM164 INPP5E RNF4 RHEBL1 MEF2B DNM1L NDEL1 EHBP1L1 HSF1 ANXA6 DNM1 LRRFIP2 ZNF473 FLT3LG NIN LMO7 PPIP5K2 ENTPD4 ZNF395 ARFGAP2 USO1 GAB1 SPAST ABCA2 PUM1 USP4 AMMECR1L PAPLN POLR2H TACC1 KIF13A DNMT3B IL32 GRK6 ABI1 BICD2 SPIN1 CTIF CASK ENY2 SYNE1 BMP1 PASK NHS GIT2 INCENP CSGALNACT2 ERC1 RBFOX2 PPP3CB EXOC1 ARHGAP17 PRRC2B ATP13A2 ATP13A3 ECHDC2 TJP1 SPIRE1 CEP68 DNM2 SENP6 LRRC14 TCF7L2 OGT PFKM TBC1D13 SRGAP2 PTBP2 ARHGEF7 RPL32 ACTR3B TXNRD2 NT5C2 ACSL1 CSF1 C20orf96 P4HA1 TIMM17B DOCK3 KIAA1217 LAS1L FGFR2 TPD52L2 PRC1 VEGFA TRMT1 PISD GON4L MYO6 RECQL4 FAN1 NBEAL2 FMNL2 ZNF302 TRPT1 CEACAM1 PLAA MED12 ZNF12 SULF2 HYCC1 GRHL1 MFSD2A RELCH STEAP3 GOLGA2 LRBA BIN1 ZFAND1 DUSP22 RALGPS2 SPAG9 PACRGL TTC7B PRPF40B MON2 PIGO CTNNBIP1 PCED1A SUCO MACF1 CEP43 ADCY7 KRABD3 CAP2 SMC5 CD99L2 PSAP TUT7 AP1B1 TMEM171 MARK3 GPR137 NEBL AOPEP SYNE2 KIF1B CDK12 CLEC16A REPS1 NIPBL POMT2 TRIM37 SEC31A NDUFS6 NUF2 CFAP410 ARL16 MYO1B SLK AXIN1 LDB1 ACSF2 RAPGEF2 AKAP9 MAP2 IFI35 FGFR1OP2 DNAJB2 YBX3 YIPF1 LOXL3 VPS39 SLAIN2 LSM14A UAP1 SLC22A5 RTEL1 CEP72 DLG1 TNFAIP8 TP53INP1 RPL29 RAPGEF1 BAIAP2 MAP9 MFF GMIP C22orf23 MCAT CAMK1 ARHGAP27 P2RX4 C2CD5 PUM2 GTF3C1 NFYA NBEAL1 PLCD4 LNPK ADGRL2 SLC25A37 CLN3 BRD8 SMARCB1 TMEM40 AMDHD2 APLP2 MYO9A TFPI CCDC50 PHKA2 MAP3K7 FKBP14 MED14 CSNK1G3 EEF1D PDGFA FGFR3 PTPRF MLPH LRP8 FGFR1 FLNB AP1S2 ZDHHC17 PTPN2 B9D1 PFAS FLNA MRPL55 NEXN MYO9B ADARB1 METTL8 SHF MUTYH FASTKD3 MICAL1 MCM3AP HDAC4 MSANTD2 ZNF638 GPCPD1 VKORC1L1 ACOT9 TCF7
